Paper: PMC8810098
Source: Rummagene, which extracts columns of genes from supplementary tables. Genes are given as human symbols even where the study used another organism, and not in the table's order.

Column: KBIE_12_2000226.nxml--Name
Caption: the normal controls (Figures 1(a,b). The top 20 DEGs and DELs were summarized in **Table 4**  Top 20 dysregulated mRNAs detected using microarray assaysCRHDEFB1ODZ1MMP13NCR3CLDN22SLC25A24NRCAMEYSPRHOXNBKIR3DL1SPP1FGD2NOP56CDO1SEC23IPTBX5TMEM26LOXHD1
Genes (7): FCGR1A, ESAM, SOCS2, FGF2, GAPDH, ITGB3, KIR3DL1

Column: KBIE_12_2000226.nxml--Upregulated_mRNA
Genes (20): ARL17A, DOK6, GBP1, FOXA2, H1-2, LY6G6D, STAC, CACNA1G, ITGB3, MMP1, ESAM, PROS1, PAFAH1B2, OTOF, IDO1, PLOD2, H4C8, HBE1, CXCL5, PCSK6

Column: KBIE_12_2000226.nxml--Downregulated_mRNA
Genes (19): FGD2, EYS, LOXHD1, MMP13, TBX5, URAD, SPP1, DEFB1, SLC25A24, TMEM26, NOP56, TENM1, CRH, CLDN22, KIR3DL1, NRCAM, CDO1, SEC23IP, NCR3
